Paper: PMC4555077
Gene lists read by software from the paper's tables and supplementary files (Rummagene). Names were converted to human gene symbols, whatever the organism studied; row order is not kept.

Column: jcm-04-01566.nxml--Target
Caption: targets of miR-221/222 have been reported, even in the digestive system, as shown in **Table 1**  Direct targets of miR-221/222p27Kip1p57Kip2PTENRelAPDLIM2RECKBMFBBC3ANGPTL2HDAC6ERαSOCS1SOCS3MDM2DDIT4TIMP3TIMP2PIK3R1PUMATRPS1KIT
Genes (17): ANGPTL2, BBC3, BMF, CDKN1C, DDIT4, HDAC6, KIT, MDM2, PDLIM2, PIK3R1, PTEN, RECK, SOCS1, SOCS3, TIMP2, TIMP3, TRPS1
